Paper: PMC8231061
Source: Rummagene, which extracts columns of genes from supplementary tables. Genes are given as human symbols even where the study used another organism, and not in the table's order.

Column: jitc-2020-002296.nxml--Unnamed_0
Caption: TP53 mutation, 6 (22%) a NF1 mutation, and 2 (7%) an IDH1 R132H mutation (**table 2**)  NGS data of resected tumor tissuePathogenic mutations detectedNoPathogenic mutationsTP53NF1PTENEGFRTERT c.-146C>TPIK3CAATRXIDH1 R132HIDH2
Genes (7): ATRX, EGFR, IDH2, NF1, PIK3CA, PTEN, TP53
